Gene lists read by software from the paper's tables and supplementary files (Rummagene). Names were converted to human gene symbols, whatever the organism studied; row order is not kept.

Genes (5): ACTA1, COL1A1, IL6, IL1B, PLOD2
Column: main.nxml-Table_2-Gene_expression; main.nxml-Table_3-Unnamed_0; main.nxml-Table_5-Gene_expression

Genes (6): COL1A1, TNF, IL1B, PLOD2, ACTA1, IL6
Column: mmc1.docx-1-Gene

Paper: PMC11061337
